Gene lists read by software from the paper's tables and supplementary files (Rummagene). Names were converted to human gene symbols, whatever the organism studied; row order is not kept.

Genes (6): CLIC1 MSH5 C6orf47 PRB3 BAG6 GPANK1
Column: pnas.2604233123.sd05.csv--Group

Paper: PMC13643333
